Gene lists read by software from the paper's tables and supplementary files (Rummagene). Names were converted to human gene symbols, whatever the organism studied; row order is not kept.

Genes (5): CD163 CD274 CD68 CD8A ERBB2
Column: 41598_2026_36537_MOESM1_ESM.docx-0-Biomarker

Paper: PMC12891622
